Source: Rummagene, which extracts columns of genes from supplementary tables. Genes are given as human symbols even where the study used another organism, and not in the table's order.

Genes (11): ACE, ACVR2A, CPB2, EDN1, HIF1A, HP, MMP2, MMP9, MTHFR, NOS3, VEGFA
Column: fphys-09-01771.nxml--Factors

Paper: PMC6302048
